Paper: PMC9730762
Gene lists read by software from the paper's tables and supplementary files (Rummagene). Names were converted to human gene symbols, whatever the organism studied; row order is not kept.

Column: ao2c04389.nxml--genes
Caption: tied to be a part of the top 10 candidates with the degree of **4**  Top 10 Genes as Biomarkers for COVID-19EEF2NDUFB7NHP2RPL9MRPL15RPS5RPS15UQCRQRPL35RPS9
Genes (10): NDUFB7, EEF2, RPS9, RPL9, MRPL15, RPL35, NHP2, RPS5, RPS15, UQCRQ
